Paper: PMC11459146
Source: Rummagene, which extracts columns of genes from supplementary tables. Genes are given as human symbols even where the study used another organism, and not in the table's order.

Column: pnas.2407990121.sd01.xlsx-all_proteins-Gene_names
Genes (389): ACTB, ACTG1, ACTN2, ACTR3, ADAM10, AHCY, AKR1A1, ALB, ALCAM, ALDH9A1, ALDOA, ALG13, AMOT, ANAPC7, ANXA11, ANXA5, ANXA6, ANXA7, AP1B1, AP2A1, AP2A2, AP2B1, AP2M1, ARAP1, ARF6, ARG1, ARHGDIA, ATF7IP, ATP1A1, ATP1B1, ATP1B3, AURKA, AURKB, AZGP1, BAG5, BROX, BSG, BTBD8, C19orf47, C3, C9, CACNA2D1, CALML5, CAPZA1, CAPZB, CAT, CC2D1A, CC2D1B, CCNB1, CCT3, CD151, CD276, CD2AP, CD47, CD55, CD59, CD63, CD81, CD9, CDC23, CDC37, CDC42, CEP55, CFL1, CHMP1A, CHMP1B, CHMP2A, CHMP2B, CHMP3, CHMP4A, CHMP4B, CHMP4C, CHMP5, CHMP6, CKAP2, CKB, CLIC1, CLTC, CNP, COL1A1, COL1A2, COL6A1, COPS3, CPNE3, CRKL, CSNK1A1, CSNK1D, CSNK1E, CSNK1G2, CSNK1G3, CSTA, CTNNA1, CTNNB1, CTNND1, CXADR, DCD, DDX6, DEPDC1B, DEPDC4, DHX15, DNAJA1, DNAJA2, DNAJB6, DNM2, DSC1, DSG1, DSG2, DSP, DSTN, EDIL3, EEF1G, EEF2, EFNB1, EHD1, EHD3, EHD4, ENO1, EPB41L2, EPS15, EPS15L1, EZR, F10, F11R, F13A1, FABP5, FARSA, FCHO2, FERMT2, FGA, FGG, FLG2, FLNA, FLVCR1, FN1, GAPDH, GDI2, GJA1, GLIPR2, GNA13, GNAI2, GNAI3, GNAS, GNB1, GPM6B, GRB2, GRK6, GSK3A, GSK3B, GSN, GSTP1, H4C1, HBA1, HBA2, HBB, HBD, HLA-A, HLA-B, HNRNPU, HOMER1, HOMER2, HRAS, HRNR, HSP90AA1, HSP90AB1, HSPA1L, HSPA5, HSPA8, HSPB1, IFT172, IGF2BP1, IGSF3, IGSF8, IRS4, IST1, ITGA2, ITGA5, ITGA6, ITGB1, ITGB3, ITSN1, ITSN2, JAM3, JUP, KIF23, KIRREL1, KPNA2, KPNB1, KPRP, KRT1, KRT10, KRT14, KRT16, KRT17, KRT2, KRT27, KRT28, KRT5, KRT6A, KRT6B, KRT6C, KRT78, KRT9, LAMP2, LDHA, LDHB, LGALS7, LRRC57, LSR, LYST, LYZ, MAGED1, MAPK1IP1L, MARCKS, MARCKSL1, MARK2, MCAM, MFGE8, MITD1, MLF1, MLF2, MLYCD, MOV10, MPP3, MPZL1, MSN, MUCL1, MVB12A, MVB12B, MYADM, MYH9, MYL3, MYO1C, MYO1D, NALF2, NCKAP1, NDFIP1, NECAP2, NEK2, NOTCH2, NRAS, NXF1, OCLN, PABPC1, PABPC4, PACSIN2, PACSIN3, PARP1, PCBP1, PDCD6IP, PEBP1, PFN1, PGK1, PHGDH, PIP, PKM, PKP1, PLK1, POC1A, PPIA, PPIB, PRDX2, PRDX6, PRKCB, PROCR, PTGFRN, PTK7, PTPN23, RAB10, RAB13, RAB14, RAB21, RAB35, RAB5C, RAB7A, RAB8A, RAB8B, RAC3, RACGAP1, RACK1, RAD23B, RAN, RAP1A, RAP1B, RDX, REV3L, RHOG, RPL10, RPL11, RPL13, RPL14, RPL15, RPL18, RPL18A, RPL27, RPL27A, RPL3, RPL30, RPL4, RPL5, RPL6, RPL7, RPL7A, RPL8, RPS6, RPS8, RPSA, RTCB, S100A8, S100A9, SCAMP2, SCAMP3, SCAMP4, SCARB1, SDCBP, SERINC1, SERINC3, SERPINB12, SF3B1, SF3B2, SF3B3, SH3GL1, SH3GL3, SH3KBP1, SLC16A1, SLC1A5, SLC29A1, SLC2A1, SLC38A2, SLC39A14, SLC3A2, SLC44A1, SLC44A2, SLC7A1, SLC7A5, SMPDL3B, SNF8, SNRPD3, SNX18, SNX33, SNX4, SNX9, SQSTM1, STAM, STAMBP, STEAP3, STIP1, STOM, STXBP3, SYNCRIP, SYPL1, TFG, TFRC, TLN1, TPI1, TSG101, TSPAN14, TSPAN3, TSPAN6, TSPAN9, TTYH3, TUBA4A, TUBB1, TXLNA, TXLNG, UBA1, UBE2V1, UBQLN2, VCL, VCP, VIM, VPS25, VPS28, VPS36, VPS37A, VPS37B, VPS37C, VPS37D, VPS4A, VPS4B, VTA1, WDR1, WDR6, XRCC6, YBX1, YWHAE, YWHAG, YWHAQ, YWHAZ, ZC3HAV1

Column: pnas.2407990121.sd01.xlsx-WT-Gene_names
Genes (222): ACTB, ACTG1, ADAM10, AKR1A1, ALCAM, ALG13, ANAPC7, ANXA11, ANXA5, AP1B1, AP2A1, AP2A2, AP2B1, AP2M1, ARF6, ARHGDIA, ATP1A1, ATP1B3, AURKA, AURKB, AZGP1, BROX, BSG, BTBD8, C3, CALML5, CAPZB, CAT, CC2D1A, CC2D1B, CD151, CD276, CD2AP, CD47, CD55, CD59, CD63, CD81, CD9, CDC23, CDC42, CEP55, CFL1, CHMP1A, CHMP2A, CHMP2B, CHMP3, CHMP4A, CHMP4B, CHMP4C, CHMP5, CKAP2, CLTC, CNP, CRKL, CSNK1A1, CSNK1D, CSNK1E, CSNK1G2, CSNK1G3, CSTA, CXADR, DCD, DDX6, DEPDC1B, DEPDC4, DHX15, DNAJA1, DNAJB6, DNM2, DSC1, DSG1, DSP, DSTN, EHD1, EHD4, ENO1, EPS15, EPS15L1, F10, F11R, F13A1, FABP5, FCHO2, GAPDH, GLIPR2, GNA13, GNAI3, GNB1, GPM6B, GRB2, GSK3A, GSK3B, HLA-A, HLA-B, HOMER1, HOMER2, HRAS, HSP90AA1, HSP90AB1, HSPA8, HSPB1, IFT172, IGF2BP1, IGSF3, IGSF8, IST1, ITGB1, ITSN1, ITSN2, JAM3, JUP, KIF23, KPNA2, KPNB1, KPRP, LAMP2, LGALS7, LRRC57, LSR, LYST, MAGED1, MARCKS, MARK2, MCAM, MFGE8, MITD1, MLF1, MLF2, MOV10, MPP3, MPZL1, MSN, MUCL1, MVB12A, MYADM, MYH9, NEK2, NRAS, PABPC1, PABPC4, PACSIN2, PACSIN3, PARP1, PCBP1, PDCD6IP, PEBP1, PGK1, PKM, PKP1, PLK1, POC1A, PPIA, PPIB, PRDX2, PROCR, PTGFRN, RAB10, RAB13, RAB21, RAB35, RAB5C, RAB7A, RAB8B, RAC3, RACK1, RAD23B, RAN, RAP1A, RAP1B, REV3L, S100A8, S100A9, SCAMP4, SCARB1, SDCBP, SERINC1, SERINC3, SERPINB12, SH3GL1, SH3GL3, SLC16A1, SLC1A5, SLC29A1, SLC2A1, SLC3A2, SLC44A1, SLC44A2, SLC7A1, SLC7A5, SMPDL3B, SNF8, SNRPD3, SNX18, SNX33, SNX9, STAMBP, STIP1, STOM, STXBP3, SYPL1, TFRC, TSG101, TSPAN14, TSPAN3, TSPAN6, TSPAN9, TUBA4A, TXLNA, TXLNG, UBQLN2, VCP, VPS25, VPS28, VPS36, VPS37A, VPS37B, VPS4A, VPS4B, VTA1, YWHAZ, ZC3HAV1

Column: pnas.2407990121.sd01.xlsx-dG-patch-Gene_names
Genes (85): ACTG1, ANXA11, ANXA5, AP2A1, AP2A2, AP2B1, AP2M1, ATP1A1, AURKA, BROX, BSG, CC2D1A, CD2AP, CD81, CD9, CDC42, CEP55, CFL1, CHMP2A, CHMP2B, CHMP4B, CHMP5, CLTC, CNP, CSNK1E, DEPDC4, DNAJA1, EHD1, EHD4, ENO1, EPS15, EPS15L1, F10, FCHO2, GAPDH, GSK3A, GSK3B, HLA-A, HSP90AA1, HSP90AB1, HSPA8, IGF2BP1, IGSF8, IST1, ITGB1, ITSN1, ITSN2, KPNA2, KPNB1, MARK2, MFGE8, MOV10, MSN, MVB12A, NRAS, PABPC1, PACSIN2, PACSIN3, PARP1, PCBP1, PDCD6IP, PLK1, PPIA, PTGFRN, RAP1B, SDCBP, SH3GL1, SLC1A5, SLC3A2, SLC7A5, STAMBP, STOM, TFRC, TSG101, TUBA4A, TXLNA, TXLNG, VCP, VPS25, VPS28, VPS37B, VPS4A, VPS4B, VTA1, YWHAZ

Column: pnas.2407990121.sd01.xlsx-mock-Gene_names
Genes (22): ACTG1, ANXA11, ATP1A1, BSG, CFL1, CLTC, DEPDC4, ENO1, F10, GAPDH, HSP90AB1, HSPA8, IGSF8, MFGE8, MSN, PARP1, PDCD6IP, SDCBP, SLC1A5, SLC3A2, TFRC, TUBA4A

Column: pnas.2407990121.sd01.xlsx-dG-patch_to_WT-Gene_names
Genes (309): ACTB, ACTN2, ACTR3, ADAM10, AHCY, AKR1A1, ALCAM, ALDH9A1, ALDOA, ALG13, AMOT, ANAPC7, ANXA5, ANXA6, AP1B1, AP2A1, AP2A2, AP2B1, AP2M1, ARAP1, ARF6, ARHGDIA, ATP1B1, ATP1B3, AURKA, AURKB, AZGP1, BAG5, BROX, BTBD8, C19orf47, C3, CACNA2D1, CALML5, CAPZA1, CAPZB, CAT, CC2D1A, CC2D1B, CCNB1, CCT3, CD151, CD276, CD2AP, CD47, CD55, CD59, CD63, CD81, CD9, CDC23, CDC37, CDC42, CEP55, CHMP1A, CHMP1B, CHMP2A, CHMP2B, CHMP3, CHMP4A, CHMP4B, CHMP4C, CHMP5, CHMP6, CKAP2, CKB, CLIC1, CNP, COL1A1, COL1A2, COL6A1, COPS3, CRKL, CSNK1A1, CSNK1D, CSNK1E, CSNK1G2, CSNK1G3, CSTA, CTNNA1, CTNNB1, CTNND1, CXADR, DDX6, DEPDC1B, DHX15, DNAJA1, DNAJA2, DNAJB6, DNM2, DSC1, DSG1, DSG2, DSP, DSTN, EDIL3, EEF1G, EEF2, EFNB1, EHD1, EHD3, EHD4, EPB41L2, EPS15, EPS15L1, EZR, F11R, F13A1, FABP5, FARSA, FCHO2, FERMT2, FGA, FGG, FLNA, FLVCR1, GDI2, GJA1, GLIPR2, GNA13, GNAI2, GNAI3, GNAS, GNB1, GPM6B, GRB2, GRK6, GSK3A, GSK3B, GSTP1, HBA1, HBA2, HBB, HBD, HLA-A, HLA-B, HOMER1, HOMER2, HRAS, HSP90AA1, HSPB1, IFT172, IGF2BP1, IGSF3, IRS4, IST1, ITGA2, ITGA5, ITGA6, ITGB1, ITGB3, ITSN1, ITSN2, JAM3, JUP, KIF23, KIRREL1, KPNA2, KPNB1, KPRP, LAMP2, LDHA, LDHB, LGALS7, LRRC57, LSR, LYST, MAGED1, MAPK1IP1L, MARCKSL1, MARK2, MCAM, MITD1, MLF1, MLF2, MLYCD, MOV10, MPP3, MPZL1, MUCL1, MVB12A, MVB12B, MYADM, MYL3, MYO1C, MYO1D, NALF2, NCKAP1, NDFIP1, NECAP2, NEK2, NOTCH2, NRAS, NXF1, OCLN, PABPC1, PABPC4, PACSIN2, PACSIN3, PCBP1, PEBP1, PFN1, PGK1, PKP1, PLK1, POC1A, PPIA, PPIB, PRDX2, PRDX6, PRKCB, PROCR, PTGFRN, PTK7, PTPN23, RAB10, RAB13, RAB14, RAB21, RAB35, RAB5C, RAB7A, RAB8A, RAB8B, RAC3, RACGAP1, RACK1, RAD23B, RAN, RAP1A, RAP1B, RDX, REV3L, RHOG, RPL3, RTCB, S100A8, S100A9, SCAMP2, SCAMP3, SCAMP4, SCARB1, SDCBP, SERINC1, SERINC3, SERPINB12, SF3B1, SF3B2, SF3B3, SH3GL1, SH3GL3, SH3KBP1, SLC16A1, SLC29A1, SLC2A1, SLC38A2, SLC39A14, SLC44A1, SLC44A2, SLC7A1, SLC7A5, SMPDL3B, SNF8, SNRPD3, SNX18, SNX33, SNX4, SNX9, SQSTM1, STAMBP, STEAP3, STIP1, STOM, STXBP3, SYNCRIP, SYPL1, TLN1, TPI1, TSG101, TSPAN14, TSPAN3, TSPAN6, TSPAN9, TTYH3, TXLNA, TXLNG, UBA1, UBE2V1, UBQLN2, VCL, VCP, VIM, VPS25, VPS28, VPS36, VPS37A, VPS37B, VPS37C, VPS37D, VPS4A, VPS4B, VTA1, WDR1, WDR6, YBX1, YWHAE, YWHAQ, YWHAZ, ZC3HAV1
